Gene lists read by software from the paper's tables and supplementary files (Rummagene). Names were converted to human gene symbols, whatever the organism studied; row order is not kept.

Genes (15): ATP5PF BAG6 C2 C3 C4A C6orf47 F2 F3 F5 F7 F8 F9 GPANK1 PLEKHM1 PRB3
Column: JEHP-11-267.nxml--Items
Caption: Delphi, and it was signified that the bundle was having a good content validity [**Table 4**]  Agreement of the experts concerning items and domains of the bundle for the NNC bundle based on the CVI (Delphi round II)AIA2B1B2B3B4C1C2C3C4D1E1F1F2F3F4F5F6F7F8F9G1G2G3G4G5

Paper: PMC9621356
